Paper: PMC6356272
Source: Rummagene, which extracts columns of genes from supplementary tables. Genes are given as human symbols even where the study used another organism, and not in the table's order.

Column: cancers-11-00073.nxml--Unnamed_3
Genes (6): CAST, CPD, DOT1L, KIF4A, PCBP1, VIM
